Paper: PMC11762632
Gene lists read by software from the paper's tables and supplementary files (Rummagene). Names were converted to human gene symbols, whatever the organism studied; row order is not kept.

Column: mmc1.docx-0-Name
Genes (13): AHCY, APEX1, ATM, ATR, CBS, DNA2, FEN1, GNMT, GSR, MRE11, PARG, RAD50, RAD51
